Paper: PMC10141791
Gene lists read by software from the paper's tables and supplementary files (Rummagene). Names were converted to human gene symbols, whatever the organism studied; row order is not kept.

Column: main.nxml--Protein_Symbol; main.nxml--Gene
Caption: in Table 2. We further compared our findings with previous research, as documented in **Table 4**  Previous research has been verified by the identified targetable genes that are associated with COVID-19 and Intracranial AneurysmsC3NCR1IL10RAOXTRRSAD2CD38IL10RBMX1IL10GFAPIFIT3XAF1USP18OASLIFI6EPSTI1CMPK2ISG15
Genes (18): C3, CD38, CMPK2, EPSTI1, GFAP, IFI6, IFIT3, IL10, IL10RA, IL10RB, ISG15, MX1, NCR1, OASL, OXTR, RSAD2, USP18, XAF1
